Paper: PMC8093501
Source: Rummagene, which extracts columns of genes from supplementary tables. Genes are given as human symbols even where the study used another organism, and not in the table's order.

Column: Table_2.docx-0-Genes
Caption: Click here for additional data file
Genes (11): STK11, NF1, CDH1, BARD1, PTEN, ATM, BRCA1, CHEK2, PALB2, TP53, RECQL

Column: Table_1.docx-0-Genes
Caption: the association was possible, and ‘0’ if there was no association, as shown in **Supplementary Table 1**  Click here for additional data file
Genes (7): STK11, BARD1, RECQL, PTEN, ATM, TP53, NF1
